Paper: PMC2930106
Gene lists read by software from the paper's tables and supplementary files (Rummagene). Names were converted to human gene symbols, whatever the organism studied; row order is not kept.

Column: v1.xml-Table_1-Abbreviation
Genes (12): GFAP, ACTA2, CNN1, MYF5, TH, MYH13, TAGLN, KDR, ALPL, COL2A1, PPARG, BMP2
